Gene lists read by software from the paper's tables and supplementary files (Rummagene). Names were converted to human gene symbols, whatever the organism studied; row order is not kept.

Genes (1278): SAMHD1, ZNF800, SEMA3C, BTBD7, NUCB2, PACRGL, HEYL, ESRRA, TESMIN, ZNF462, SEC62, FGF22, FOXC1, IER3IP1, MTRF1L, FYRD1, MAT2A, ANGEL2, ASRGL1, PPIL6, ARL17A, H2BC26, ARHGAP6, SIRPA, TP53INP1, CRISPLD2, HIPK2, EFHC1, AR, ZNF600, MANSC1, NSD3, SUGP2, CD9, ERVH48-1, ROCK1, THSD4, TSPAN5, CDK2AP1, TSPYL2, CHRNA4, DZIP1L, NAPA, GNG12, CROT, HOXA10, EIF3I, SSNA1, TEX264, ROR1, LAMP2, LINS1, EZH2, DLG1, MYEF2, MAP2K5, GLUD2, LILRB3, ASB9, RPF2, CCND1, ENPP5, TMED2, SLC7A7, LAMB1, ACSL1, PPP1CA, KIDINS220, BZW1, H3-3A, RGS2, ZNF486, EIF4B, CHMP4B, PLAC8, ZNF426, BARD1, QRFPR, VASP, TRPM7, SETD5, TRIM2, PTP4A1, HTRA3, CCAR2, MORF4L1, PPP2CB, P4HA1, CREB1, RCAN1, KCTD20, SULT2B1, PWWP3B, CD14, RRAGC, ABHD17B, TMF1, CYP27A1, ZNF43, IGF2R, SMG1, PRKAB1, ACTN4, ANKRD11, VEZF1, PPP6R3, CAPZA2, TXLNB, MLEC, TNPO2, KLK2, GON4L, ZC3H18, TOP1, SLC26A2, WDFY1, UPK3A, NAGK, HLA-A, H2AC1, SRP9, CBR3, CEP112, CD24, KL, ZNF692, CD151, DNTTIP2, POLR1F, H2BC14, TYROBP, GNAQ, RAB8A, PAK4, ZNF148, MTDH, CALD1, FCGR1A, RPGRIP1, WSB1, NBEA, KLRB1, RBPMS2, BMPR2, PPIB, ZFP90, SS18, URI1, SPTSSB, HDGF, YWHAQ, RHBDF2, CTDSP2, RCAN3, H2BC15, FGF13, IRAG1, ASAH1, DPPA4, MYL2, ELOVL5, SLC30A6, LARP1, FREM1, CRK, USP4, BRD2, SATB1, SCARB2, H3C11, ZBTB38, ABCA6, CACNA2D3, PTEN, SCPEP1, SYAP1, ZNF714, FAM43A, PLPP5, RNASE4, MYLIP, PROS1, GLUD1, COPE, PLPBP, VAMP1, SCNN1A, CERT1, RABEP1, SRSF5, GFOD1, BIVM, UGDH, GET1, CFI, CALML5, KAT6A, GNB1, CCDC107, FOSB, PASK, DNM2, LMO4, FHL1, SELENOT, PPP4R1, SP100, TMEM254, GATA3, SOAT1, ODAD2, GZMA, UACA, SORD, MAP4K3, PRDX3, FAM24B, CD28, SFXN4, GLCCI1, SNX17, CAV2, RPL7L1, ATP6V1G1, GSTM2, LARP1B, PRSS38, PLXNA2, NR2F6, KRT7, LDAF1, SRP72, AKT1, SULT1C2, GLYR1, MRPL3, RPS2, ERGIC2, PLP1, NDFIP1, CX3CR1, CPM, RCC1, TLCD5, FBXO9, ADH5, PRRX1, HLTF, AMY1C, GSR, ZNF236, FLRT2, TIPE2, TRAF3IP2, CCNC, NEK3, ANKH, RFX6, SNTB2, EDAR, SLC1A1, TCIM, IRF5, MAP2, AZGP1, PGRMC1, REV1, CAPRIN2, ZNF12, BBX, YY1, JAKMIP2, PBDC1, LIMA1, CRTAC1, FA2H, IDH1, CFAP44, SEC24D, BIRC3, MAP6, CDC37, ZFP36L2, SNX1, FYTTD1, PTGER4, GPR160, SOCS3, AIF1L, IRF9, MNDA, EIF1AX, PRXL2C, LRIF1, ARL2, TRIM24, NECTIN3, FERMT1, HLA-E, APBB1IP, DUSP11, CBR4, CHN1, TOMM70, MED1, SLC25A37, CYP39A1, PLEKHH1, PFN2, MEI1, SCGB2A1, SEC23B, SPTBN1, GLI2, C3orf18, POLI, CDK17, ZNF165, OXR1, SEC61A1, H1-0, GYG1, CENPN, PDIA3, PSMB8, ZMAT3, MAP3K2, BOC, ENSA, MRPS23, PDAP1, HOXD10, SLC35E4, DHCR24, ID4, SELP, XPOT, AAMP, TSPAN15, SLC2A11, ZNF512, ELF2, EPHA3, SUN1, ZFAND6, PHLDA2, MAFB, CUL5, HOXA5, MARS2, ZNF644, HLA-DMB, RIOK3, ACAA2, DSP, OR52N1, UCK2, IMPDH2, SCP2, H3C12, EIF4A2, BTAF1, MAVS, MSMO1, NEK1, PPIA, SMIM14, PARL, TBC1D8B, COMT, NEDD9, ITGA6, SOX17, AXIN2, ZNF91, RUNX1T1, CYB5B, PHIP, SLC15A3, PROCR, RHOBTB3, CREG1, DDR1, PERP, SYNE1, SGK3, PIM2, NFIB, CRYGD, MOAP1, TEX29, CIB4, SPCS1, PDE8B, AP3D1, SLC2A5, SET, CMTM8, SARAF, MPPED2, KIR3DL2, KLF5, TSC22D2, CASP6, PLEKHA1, CYP20A1, MEF2C, CD69, EPSTI1, HMGN2, TVP23B, PLS3, DNAJB6, SMARCA2, UBE2L6, PLOD2, NADK, SCML4, ATP1B3, H3C6, ZNRF3, NFKBIZ, FUT3, CYB561, NFIA, ATP1A3, TRAF5, STX10, LIMK1, TSPAN7, FAM20A, KPNA3, SLC1A3, CEP350, ABHD3, ENO1, BKGD, TOR1AIP2, HMGN4, NEK7, PDCD7, CD177, COPG1, LRP12, IPO11, FRZB, SRSF8, RAB3B, PLAGL1, FCGR2B, BTG2, JMY, H2AX, EPS8, ITGA1, ZBTB16, PPP1CB, BEND5, BCAT1, EFCC1, RALB, ADRA2A, RAC2, GAPDH, TTC7B, RAB1A, SLIT2, HSPB8, PAPSS1, PHF5A, SLC4A4, C1QB, FAM216A, PCDH7, SLC20A1, QKI, GSTT1, ALDH3A2, ANKRD22, GAREM1, NR2E3, MTMR12, SMARCC2, KLHL27, PRDX1, ALDH6A1, KLF9, SLC39A7, BLOC1S6, CALU, SDHD, GATA5, H3C8, NUF2, CALM1, GAL, ZNF681, MAPKAP1, SNRPN, AREG, PSMG2, ADI1, UFM1, ARL6IP6, ALDOA, DCDC2, ZNF614, TCF7L2, APOLD1, KIN, PRRC2C, TOGARAM1, CD52, SMAD4, PDE6D, CRYM, CKMT2, BCCIP, EPHA5, GIMAP1, RSRP1, RAC1, PRKDC, RPL29, PLEKHF1, CYP1B1, EIF4G1, GPC1, PIK3CB, GNG4, FTHL17, STAT3, FGD4, SNX12, SLC44A4, PNRC2, HNRNPAB, PKIG, PLXNB2, PRSS23, MRAS, GLO1, GCM1, ATP1B1, AKAP10, PDE8A, ADAM9, H3-4, PRKCSH, H3C7, SLC39A10, EPHB4, GIMAP8, SRI, PPA1, ERP27, RSPRY1, RSRC1, MARVELD3, CD46, CFAP36, CAPS2, ADCY2, PIGX, WDR82, UBR7, DDR2, YES1, LPAR6, SPCS2, LCP2, SIX1, CCN1, CHMP5, HDC, MLF1, CYP2J2, MTHFD2L, SSPN, TNFSF10, BRCC3, PRKAR1A, SGCE, KIF26B, TNFRSF21, MACROD2, IL1B, AP3S2, RAB9B, RAB6A, ADM, MILR1, EHF, KLK3, DSG2, CLMN, CCR2, C1orf54, EGR1, GSTA4, TES, TRAM1, ADSS2, SLC35E1, SHOC2, CMTM6, IL4I1, SEC16A, ZFP36, MPDZ, PIM1, CCDC50, ARF4, BOD1L2, PSMD10, CSF1R, CDC42BPA, ARHGAP45, RNPEP, HAUS3, CCNT2, WBP4, MPP3, JUNB, TNFSF15, SLC13A3, SMIM3, NBN, KCNMB4, SCML1, ISL1, KDM5B, FOXJ1, ZNF107, TMEM14A, APOBEC3F, TUBA1A, LYRM2, ATF3, MFSD12, INPP5D, GABARAPL1, CRBN, DEK, KBTBD6, RXRA, C9orf78, FAM120A, YWHAZ, FNBP4, FCGR3A, MCM9, ARHGAP5, CTBS, PSD3, TBL1XR1, TAF1D, PFDN6, CMTM3, ARFGAP2, APPL2, KIZ, H2BC21, SENP7, CAPRIN1, LGMN, SPRR1A, ZMAT1, NECAP1, TAGLN, MS4A4A, PTN, MRFAP1L1, RTN4, CCDC117, RGPD5, CCP110, STAT1, NONO, ANAPC16, PRKAG2, VPS4B, PCDH11Y, STARD8, INSIG1, ZNF578, RMDN2, OLFM4, NME8, RAB31, LPCAT3, KRR1, PIGH, HSPG2, MED23, NKD1, PPP1R12A, GBP5, KCNK17, STK33, PTPRF, RASSF2, ARHGEF12, LRP8, PTPA, SLC71A2, STK31, RFC2, COBLL1, NR2F2, FOXO3, FSIP2, BRDT, PDIA4, AKAP12, ADGRA2, EDIL3, KLHL13, KMT2E, ZNF594, CAV1, PGAM1, CD48, DDX24, PRKAG1, LDLR, KARS1, GNA11, MMP26, KDM2A, APOBEC3G, RHOU, ATP5F1B, ZNF430, SNRPB, DYRK3, FUS, FDFT1, TPM4, CEP68, HCK, ZNF680, PRPS2, TXNDC12, PTMA, PGM2L1, SLC39A6, PDIA6, RBL2, SPOP, YBX3, KMT2C, ZNF397, RAB38, TSPAN11, AQP3, PTPN9, MMD, ZNF395, ADNP2, PDE7A, IFT52, PSMC2, PIK3CA, FUT1, CCDC18, TTLL5, ACP3, BEST1, P2RY1, EXPH5, INHBB, ENC1, RAPGEF5, QSER1, IPO7, MAN2A2, UNC50, CRTAP, COX16, AGGF1, FLRT3, XPO1, CRIM1, MID1IP1, ZNF84, SMPD1, ABCC1, PBRM1, PIP, THSD1, UQCC2, SEC61G, GSPT1, GPD1L, H2AC20, RIGI, MS4A6A, MRAP2, SASH1, NUDT15, DERL1, AK3, CRIP1, NAA16, RCN2, SREBF2, LEPROT, ACTN3, NAA50, NCAPG, NDUFA5, PI4K2B, CENPU, SLC9A6, ATP2B1, PICALM, HACD2, ZHX1, AHSA1, PJA2, MNS1, SACM1L, GPX3, CD47, EWSR1, TSC22D3, CISH, ARMC1, SP5, COX7A2L, RABGAP1L, GPR65, HOXB8, CNN3, EPOR, DUSP5, GALNTL5, ZBTB20, YARS1, CXCL2, IGL, APOC1, H3C3, TMPRSS2, TMPRSS11D, CDK11B, CD164, CAMKK2, CATSPER2, TMEM51, ARHGDIB, TPMT, ATP6AP2, B4GALT1, WNT2, ID2, ADD3, CFAP70, NDC80, RALY, POLDIP2, GPR183, XPNPEP1, LSP1, PSAP, LY96, SULF2, CACNA2D4, CA8, NCKAP1L, SUOX, IFT74, LMTK1, NDUFS2, ZNF675, HNRNPA2B1, NPY1R, ROBO1, SULT1B1, SRC, TMEM135, RAI2, RAB18, TBC1D5, DYNC1LI2, HMGCS2, TAX1BP3, LBH, HSD17B11, ZNF22, DEFB125, RBFOX2, SAV1, ANXA6, ZNF678, IFI30, THEMIS2, C1QA, COMMD4, RAB23, CCT6A, SLC43A3, XRCC6, RAB2A, CKB, TSPAN3, CEP290, SPAG5, ARL5A, USP43, NPTN, PBX3, LAMTOR3, USP13, TXNRD1, SUMO2, BTG1, TUFM, ARID5A, SMN2, SC5D, EIF5A, GALE, OVGP1, MB, ZDHHC9, ARMC3, EIF4EBP2, FOXN3, CNKSR3, BCL11A, SLC16A9, H3C1, ZNF658, ATM, GALR3, HOXA13, GGCT, TMCO1, CCNI, ATP6V1D, CAPZB, SORBS2, LIMS1, ZNF467, ZCCHC17, CYP51A1, CLEC2B, PIK3C2A, ITPR2, KIF21A, DUSP3, CDC40, GALNT13, ZNF208, NIBAN1, ZNF652, H3-3B, SELE, AIF1, FANCC, ITGB1, CXCR4, TMEM87B, NDE1, ZNF85, SYNJ2BP, SYNE2, UNKL, FXYD3, NCOA4, CD74, MAP1LC3B, MYO1C, TIAM2, DUT, SLC17A5, POGZ, CAMK2G, TCF7L1, KIF16B, FAM177A1, KLHL20, MND1, EIF2AK4, BUB3, SAMD9, SORCS2, PPP1R7, DUSP1, HLA-B, RBMX2, GBP2, ZNF429, PTPN11, HYLS1, FEZF1, GRB10, EMP1, DIAPH2, GUCY1A1, CH25H, ICAM1, ELAVL1, ARHGAP29, TM4SF1, CCNG1, CLEC12A, AMD1, DNAH12, SLCO6A1, TRAF3IP3, ZNF44, HMGB1, DR1, MED13, KRAS, PEMT, CHRDL2, SLC39A1, PPP1R1A, ZNF75D, APOL6, SCYL1, CTBP2, SERINC2, PLK2, OSTC, RPL10L, CLINT1, BCAS1, ZNF319, USP33, PIK3R1, FADS1, SMIM19, H2AC18, PPFIBP1, NT5C2, ZNF24, KRIT1, HIF1A, EML1, RACK1, CLOCK, P4HTM, NUP42, CDC73, IER5, ACTN1, NCF2, SCOC, PLEK, HNMT, CDK2AP2, STEAP2, CEACAM3, BAIAP2L1, CD53, CMBL, RO60, GABARAP, NREP, FOXP1, ZNF507, TRAPPC8, TMEM131L, BST2, AP1B1, CXCL6, SDHA, RGS5, UBE2Q2, RAB40A, FBXL5, TSC22D1, ABCE1, RALBP1, AKNAD1, PDPK1, VAMP7, TLE2, ABCC4, MPP1, CRYL1, TMEM130, MTSS1, GMPPB, HIGD1A, FTL, UNC119, UGGT1, NBPF14, LMNTD1, DEGS1, NIN, C11orf58, WWC1, GNL2, OSBP, PAPLN, RNF13, ATP2C2, PSMD11, FMR1, ABCA7, DNM1L, GPSM1, EPM2AIP1, NDUFAF6, CD83, SLC25A36, RBM7, PRKCI, PLK3, DNAJC3, H1-10, APPL1, TUBB4B, VGLL4, EIF3F, HLF, EIF3A, POLK, INF2, TSPAN13, C19orf18, CD2, BMPR1A, ZNF791, TNPO3, ACADM, TUG1, ABCA8, GUSB, CAP1, SPAG7, REPS2, SLC35A5, PTBP2, LAIR2, APOBEC3C, GOLM2, C5AR1, GNPTAB, ZNF268, POLR2E, CES2, ZNF493, SSX2IP, FLVCR1, CCL3, CIRBP, SCAF4, CSNK1A1L, NEXN, FUNDC2, MSN, DDX49, SLC19A2, TMTC2, TCF4, ARSK, RAB28, NFKBIL1, PCBP2, FOS, SRSF2, TOPORS, ZNF160, RAD50, HNRNPR, ENAH, GNB2, ZSCAN16, CALML3, RHOQ, CAMK2N1, SRGAP2, COIL, MMP19, TMEM168, RBAK, SERPINI1, STX7, KAZALD1, NR4A1, SIAH2, MRPL49, DHPS, RHOC, SRSF11, PTOV1, RGS1, ARID4B, TMED10, ASB8, ROCK2, ELOF1, SFRP1, ARPC1A, WBP2, SLC71A1, REL, MICAL2, HLA-DPA1, GGT6, TGFB1I1, LRP11, DUSP6, CAP2, CCL4, SYPL1, SEC23A, MYO7A, SDK1, PTCHD1, CCDC88B, TMC4, SCMH1, VBP1, MAT2B, CANX, TMED9, STAG2, PLCE1, UGCG, CCND2, GEMIN5, IFNG, FLOT1, SNCA, CHMP2B, HLA-C, KLK6, RAVER2, RFXAP, P4HB, REG1B, GLMP, IER2, CADM2, BARHL2, ASXL2, ADRB2, ARL13B, TSNAXIP1, KIAA0408, TMBIM1, TMTC1, ITGAX, TRPC4, PSMB2, TGFBI, VPS26A, GFPT2, ACTG1, SLC39A8, LITAF, ZNF532, TOB1, CA12, ATP6V0E1, EGR2, HNRNPF, DNAJC2, LCORL, ID3, MLLT10, ZNF117, TXLNA, ZFP64, SFT2D1, MTF2, SSH1, GPX7, ACOT13
Column: pone.0010547.s003.xls-ESE3_corr-Genes_correlated_anticorrelated_to_ESE3

Paper: PMC2866657 (part 4 of 4)
